Paper: PMC12323122
Gene lists read by software from the paper's tables and supplementary files (Rummagene). Names were converted to human gene symbols, whatever the organism studied; row order is not kept.

Column: 12880_2025_Article_1851.nxml-Table_3-Mutated_Genes
Genes (10): ALK, BRAF, EGFR, ERBB2, KRAS, MET, NRAS, PIK3CA, RET, ROS1
